Paper: PMC8729072
Source: Rummagene, which extracts columns of genes from supplementary tables. Genes are given as human symbols even where the study used another organism, and not in the table's order.

Column: 12967_2021_3200_MOESM1_ESM.docx-3-Antibody_staining_panel_to_assess
Caption: assigned to each hazardous situation according to the criticality matrix shown in Additional file **1**  Additional file 1. Supplementary table 1. Criticality matrices for PHA. Supplementary table 2. Multicolor flow cytometry for investigational medicinal product characterization: type and quantity of antibodies per assessment. Supplementary figure 1. Negative control for FoxP3 staining
Genes (6): CD19, CD4, CD8A, IL7R, NCAM1, PTPRC
